Paper: PMC9613325
Source: Rummagene, which extracts columns of genes from supplementary tables. Genes are given as human symbols even where the study used another organism, and not in the table's order.

Column: Table_1.xlsx-Sheet1-Unnamed_2
Caption: abundant proteins. A complete overview of the 687 identified proteins can be found in **Supplementary Table 1**  Table with all identified proteins in human milk from the CHILD Cohort Study  Click here for additional data file
Genes (538): CTSD, CA2, MVP, MYL6, ATP6AP1, TKFC, KARS1, RPSA, LPL, PRPS2, LSS, STAT5A, PPIC, CCT8, C3, LGALS3, GOLM1, HSPA5, SLC38A10, KLK6, RCN1, PSMA2, RPS2, TTR, PPP2R1A, APOE, MSN, CALU, SHMT1, YWHAG, RPS3A, GNS, LRG1, CFI, AMY1A, FABP3, ANPEP, CRABP1, LGALS3BP, CAPG, IDH1, PSMA5, OLAH, PLEC, GFRA2, SELENOP, TBCA, AZGP1, MTHFD1, CCT5, S100A1, RPS21, GOT1, CHMP4B, SUMF2, PRKCSH, TNFSF10, RPS12, THBS1, CRABP2, GNG12, GALE, GMPPB, NIBAN2, YWHAE, AHSG, RPL15, PPIA, ABCG2, SNAP23, ABHD14B, PTPRF, RPL10A, UBA1, HSPA4, ACACB, ALDOC, ENO1, DCD, CHMP1B, SMS, CSTB, CYB5A, SERPINA5, CD14, MUC1, COPA, GGT1, DDAH1, PSMA1, FAM3B, AFM, HEXB, SMPDL3B, ORM1, EEF1B2, PLTP, LCP1, HINT1, PSMB1, ALB, CP, GNB4, PABPC1, PDXK, TALDO1, CD9, NPDC1, AARS1, STXBP2, MDH1, XDH, PTHLH, CCT7, CTSS, MATN3, ITIH4, CUTA, SERPINF2, RNPEP, UGP2, HSP90AB1, SPP1, PSME2, CNDP2, OS9, HEXA, CORO1B, GMDS, RAP1B, RPS18, CLIC1, DPYSL2, PGM2, CFL1, PSME1, ARHGDIA, LGMN, RNPC3, CAND1, SELENBP1, ZG16B, RPL4, ACTN1, ACTB, LTA4H, GPRC5B, YKT6, GPX3, HSPA1A, PSMA7, HSPB1, CTBS, ATP2B2, RPL7, FUCA1, AKR1C3, APOD, TCP1, HSP90B1, SFN, ADAM10, GRN, APOA2, ALDH18A1, HSPA8, RAB10, MUC4, RPS16, EPRS1, C9, PFKL, EFEMP1, TMSB10, LPO, RAB8B, CNP, BTN1A1, PDIA3, PRDX6, CLU, RPS5, A2M, RPL28, TUBB, XYLT1, IQGAP1, RPL6, RAB2A, YWHAH, RPL3, SERPING1, DPP7, PKM, CMPK1, NHERF1, VWA1, MAN1A1, SERPINF1, PLOD1, TSN, ACTN4, RPS7, RAD23B, P4HB, WWC1, CCT6A, EGF, TPM3, SERPINA3, NOD1, PIGR, RPS3, C7, ADAM9, FGG, NUCB2, FGFBP1, NANS, RPL7A, PHGDH, HSP90AA1, PGM1, HRNR, PGK1, B4GALT1, TGOLN2, GSN, EIF5A, HEBP1, GAPDH, RNASET2, GPX4, FAM3C, CIT, NCCRP1, TAF1, CSN1S1, RAB18, TSTD1, RAB5B, A1BG, VTN, GFUS, CTSZ, SPINT1, TPI1, DYNC1H1, ANXA2, TKT, FDPS, SULF2, DAG1, HSPA6, FSTL1, C1QTNF1, IGFBP2, ARCN1, GOLGA2, PEBP1, TPM1, NAGK, NAGLU, SERPINC1, CTSB, PRDX2, CSN3, RASIP1, TXN, EIF2S1, PPP1R7, MFGE8, TXNDC17, PYGB, LUM, TUBA1A, H3C15, H2BC15, ALDH1A1, PCBP1, PDZK1IP1, PTGR1, RPS9, PSMA3, S100A16, SOSTDC1, STOM, RACK1, MVD, CHMP2A, APEH, MATN2, ENTPD3, CALR, TIMP1, DPYSL3, AGRN, RAC1, PNP, RAB1A, PRDX1, LSR, HP, FBLN1, CYP8B1, GFPT1, RPL14, CD36, EPPK1, NAMPT, C1RL, G6PD, RPL18, CAPZA1, TCN1, AKR1A1, ITPR2, STIP1, RRBP1, EIF3I, CALML5, YWHAQ, FGB, FN1, HPX, LYZ, PPIB, PSMB8, SCP2, PSMC2, RAB1B, MARCKS, ANG, DDR1, RPL19, RPS13, CD81, STXBP1, CAP1, ARSA, APRT, RPS28, LDHA, PCMT1, NUCB1, LASP1, GPD1, CLIC4, RHOA, RAB11B, SAR1A, FARSA, PFN1, MCFD2, TARS1, PIP, JCHAIN, PRDX5, WARS1, DPP3, MAN2B1, FBP1, RPL34, THBS4, RPL8, VTCN1, SH3BGRL3, RPS19, SARS1, RPL13A, TNFRSF11B, CHRDL2, HYOU1, VARS1, RAB21, SIL1, ARF1, RAB7A, APOA1, GALNT2, CCT3, RPL17, SLC34A2, UBE2V1, MRC1, ALDH9A1, PLIN3, TNC, PON1, FKBP4, APOB, METTL9, ANXA5, ACLY, YWHAZ, EIF4A1, PGAM1, PARK7, PRSS8, FAT2, CA6, NPEPPS, SAA2-SAA4, CIB1, ACTC1, DSC2, AKR7A2, PLG, AK1, SOD1, EZR, SERBP1, NARS1, SDCBP, NFATC2, DBI, CCT2, MGAT1, SERPINA6, BTD, EHD4, C4BPA, MUC20, RDX, RPS6, MYH9, EIF3A, RPLP2, SOD3, C4B, CFH, RPL10, ALDOA, PPA1, PLIN2, IST1, ARF4, LAP3, ANGPTL4, CCT4, H4C1, TAGLN2, AIMP1, GSS, FGA, APP, ITIH1, ITSN2, LDHB, TLR2, UBA5, ORM2, ACO1, RPS14, PSMD2, IL19, GM2A, RALB, VAT1, RARS1, RPS11, EML2, SERPINA1, NME1-NME2, BLVRB, CST3, GANAB, RAB8A, YWHAB, CSN2, RAB40B, GNA11, ACTR3, GPT, APOA4, ISLR, UCHL3, PODXL, DCXR, GMPPA, CHI3L1, LALBA, NPNT, B2M, VCP, ACTR2, ACSS2, RPS15A, SDC4, RPS4X, SDF4, PGD, RAB6A, SDC2, TPT1, RPL5, GC, CLTC, PA2G4, RPS8, IGL, ARHGAP18, MIF, PSMB6, LTF, PYGL, RPL22, CANT1, CAT, ANKRD36, QSOX1, ARPC2, APOH, PSMA6, TACSTD2, C4A, GDI2, CALM3, GLIPR2, FARSB, CDC37, STC1, WDR1, EEF1D, RPL13, ANXA6, NHERF2, PDCD6IP, FASN, EEF2, RPS23, CDC42, TXNRD1, TNFSF13, STX3, SCPEP1, TMSB4X, EEF1G
